Paper: PMC10031267
Source: Rummagene, which extracts columns of genes from supplementary tables. Genes are given as human symbols even where the study used another organism, and not in the table's order.

Column: main.nxml--Target_gene
Genes (6): PCSK9, DMD, TTR, SMN2, HAO1, APOC3
